Paper: PMC11732706
Gene lists read by software from the paper's tables and supplementary files (Rummagene). Names were converted to human gene symbols, whatever the organism studied; row order is not kept.

Column: mmc1.xlsx-Table_S1_2-Unnamed_11
Genes (17): FAU HTR1E RPS13 RPS15 RPS16 RPS17 RPS18 RPS19 RPS20 RPS21 RPS23 RPS24 RPS25 RPS26 RPS27 RPS28 RPS29
